Paper: PMC5674747
Source: Rummagene, which extracts columns of genes from supplementary tables. Genes are given as human symbols even where the study used another organism, and not in the table's order.

Column: 13104_2017_2886_MOESM2_ESM.docx-7-Gene
Caption: in CNAs between primary tumors, LNM and OM that were enriched in more than **2**  Additional file 2: Table S1. Enriched Gains and Losses (percentage of altered samples, range and involved Genes). A: Enriched Gains in LNM vs. PT. B: Enriched Losses in LNM vs. PT. C: Enriched Gains in OM vs. PT. D: Enriched Losses in PT vs. OM. E: Enriched Losses in LNM vs. OM. F: Enriched Gains in OM vs. LNM. G: Enriched Losses in OM vs. LNM. Table S2. Involved pathways, genes and respective protein class in enriched alterations. A: Altered pathways in enriched Gains (LNM vs PT). B: Altered pathways in enriched Losses (LNM vs PT)
Genes (16): ADCY8 ANGPT1 CCNE2 CNGB3 COL14A1 DPYS GDF6 HEY1 KCNK9 MYC RIMS2 RRM2B TAF2 TRHR UBR5 YWHAZ

Column: 13104_2017_2886_MOESM2_ESM.docx-8-Gene
Genes (34): ADAM9 ADRA1A ADRB3 ANGPT2 BAG4 BLK BMP1 CLU DOK2 DPYSL2 DRC3 EIF4EBP1 FDFT1 FGF17 FGF20 FGFR1 FZD3 GATA4 GNRH1 GOT1L1 GTF2E2 PEBP4 PPP2R2A PPP3CC PTK2B SFRP1 SHMT1 STMN4 TNFRSF10A TNFRSF10B TNFRSF10C TNFRSF10D UNC5D WRN
